Paper: PMC12592280 (part 1 of 2)
Gene lists read by software from the paper's tables and supplementary files (Rummagene). Names were converted to human gene symbols, whatever the organism studied; row order is not kept.

Column: 11033_2025_11219_MOESM2_ESM.xlsx-Control__VS_PF_All-Diff-genes
Genes (635): ABHD1, ABHD16B, ABLIM3, ACKR1, ACKR5, ACOXL, ACSBG1, ACSBG2, ACTA2, ACTL10, ACTL7A, ACYP1, ADAM8, ADAMTS1, ADAMTS12, ADGRE5, ADGRL2, ADIPOQ, ADRB1, AGTR1, AHRR, ALDH1A3, ALDH3A1, ALKBH6, ALOX15B, ALX3, AMER2, AMPH, ANK3, ANKEF1, ANKMY1, ANKRD34A, ANKRD53, ANKRD61, ANOS1, APOA5, APOL6, ARHGAP18, ARHGAP20, ARHGAP45, ARHGEF3, ARHGEF33, ARHGEF38, ARRB1, ASB4, ASCL4, ASPHD1, ATP2A3, ATP6V1C2, B3GAT2, B3GNT2, B3GNT8, BCHE, BCL2L14, BDKRB1, BEST4, BICDL1, BIRC3, BMP7, BMP8B, BMPER, BST2, BTK, C1QTNF12, C2, C3AR1, C5AR2, CA14, CA2, CABP1, CABP7, CACNA1E, CADM3, CAMK4, CATSPERH, CBLN2, CBLN3, CCDC152, CCDC183, CCDC39, CCDC63, CCDC73, CCL1, CCL20, CCL8, CCND1, CCR7, CD274, CD74, CD83, CDC42EP2, CDKN1C, CEMIP, CERKL, CFAP100, CFAP126, CFAP157, CFAP210, CFAP44, CFAP45, CFAP91, CFAP92, CHL1, CHST15, CIDEB, CIITA, CIMAP2, CLVS1, CNGB3, CNTD1, CNTN1, COL13A1, COL21A1, COL24A1, COL26A1, CORIN, CP, CPM, CPNE9, CRB2, CRNN, CROCC, CTBS, CTNNA2, CTNNAL1, CXCL10, CXCL11, CXCL14, CXCL8, CXCL9, CYGB, CYP1B1, CYP24A1, CYYR1, DAB2, DBX2, DCLK3, DDAH1, DEPDC4, DIPK1B, DKKL1, DLX1, DNAH11, DNASE1, DND1, DOC2A, DSG2, DTX2, DUSP16, DUSP2, DUSP5, DYNLT2, DYNLT4, DYSF, EBF1, ECE1, EDNRB, EFCAB3, ELMOD1, EMILIN3, EML5, ENDOG, ENO4, ENOSF1, ENPP2, ENTREP2, EPB41L1, EPB42, EPHA6, EPHB6, EPS8L3, EPX, ERICH4, ERRFI1, ETV7, EVPL, EYA1, F2RL1, FABP3, FAM151A, FAM169A, FAM171B, FAM216A, FAM217A, FAM43A, FANK1, FBXL22, FGF1, FGF12, FGF13, FGF19, FGF2, FGF21, FGFBP3, FGFR4, FHOD3, FIBCD1, FIBIN, FLACC1, FLT1, FMN2, FMO2, FOLR3, GABRB3, GABRE, GAL3ST4, GALNT10, GAREM1, GARIN5B, GBP5, GCSAM, GDF5, GDPD4, GIMD1, GJA1, GJA9, GLDN, GLP1R, GLTPD2, GLUL, GNAT2, GNG11, GNMT, GOLGA7B, GPC6, GPD2, GPR141, GPR151, GPR17, GPR18, GPR183, GPR4, GPR85, GPRC5A, GPRC5D, GPX3, GRAMD2B, GREM2, GRIK3, GRINA, GRIP1, HACD4, HAS1, HAS2, HEATR4, HEY2, HGF, HHLA2, HIGD1B, HINT3, HIVEP3, HMGA2, HMX1, HPCA, HPCAL4, HPN, HRH2, HS3ST3B1, HSBP1L1, HSPB9, HTR4, HTR6, HTR7, HYPK, ICAM1, ICAM3, ICOSLG, ID4, IER3, IGDCC4, IGF2BP2, IGFBP3, IGSF22, IGSF6, IL11, IL12RB1, IL32, IQGAP2, IRF8, IRGC, ISCA2, ISG15, ITGA7, ITGB6, ITGB7, ITIH5, JAM2, JPH2, KAT2B, KAZN, KCNAB1, KCNK2, KCNK5, KCP, KCTD19, KLHL13, KLHL3, KLHL41, KRT12, KRT15, KRT16, KRT25, KRT40, KRT6B, LGALS12, LGALS3BP, LGR6, LIF, LIM2, LINGO2, LIPG, LMOD3, LRAT, LRATD2, LRRC10B, LRRC32, LRRC7, LUM, LUZP4, LXN, LYL1, LYN, LYSET, M1AP, MAP3K15, MARCHF1, MC1R, MCAM, MCHR1, MCMDC2, MEIOC, MEST, MGAT4A, MLANA, MMD, MME, MMP1, MMP24, MMP3, MOG, MTMR7, MUC19, MYBPH, MYBPHL, MYH11, MYH7, MYO1H, MYO5B, MYOM2, MYOM3, MYRIP, N4BP3, NAAA, NABP1, NAGS, NALF1, NAPEPLD, NCALD, NCKAP5, NEBL, NEFH, NEFL, NES, NETO1, NFAM1, NIPAL4, NKD1, NKX3-1, NLRC5, NLRP2, NLRP3, NOS2, NOTUM, NOVA1, NPR3, NPTX2, NR2E3, NR2F1, NR4A1, NR4A2, NRG1, NRG4, NTN4, NTRK1, NUDT6, NUTM1, OBSCN, OPN1SW, OSCAR, OSR2, OXGR1, P2RX6, PADI1, PANX3, PAPPA, PAWR, PCBD2, PCDH11X, PCDH7, PCNX2, PCSK1, PDE10A, PDE3A, PDE4D, PDGFB, PEAR1, PECAM1, PER1, PGLYRP2, PHTF2, PI15, PIANP, PID1, PIP4P2, PIRT, PITPNM3, PKD1L3, PKD2L1, PKIG, PLAUR, PLBD1, PLD6, PLEKHN1, PLPP4, PLPPR3, PLXDC1, PLXDC2, PLXND1, PMCH, PNMA3, PODXL2, PP2D1, PPM1H, PPP2R2C, PRCD, PRKAG3, PRKAR2B, PRNP, PROX1, PROX2, PRRG4, PRRT3, PRSS35, PSD, PSMB9, PSPN, PTAFR, PTCHD1, PTGDR2, PTGER1, PTGS1, PTGS2, PTK6, PTPRN, PTPRO, QPCT, QRFP, RAPGEF5, RARRES2, RASD1, RASGEF1B, RASGRP1, RASSF2, RASSF5, RBM47, RDH5, RELL2, RERG, RET, REV3L, RGCC, RGS5, RHBDL2, RHBDL3, RHPN2, RIBC2, RNF212B, RPL23A, RPL38, RPS6KA6, RTP4, RXFP4, S100A12, SALL4, SBSN, SBSPON, SCARF1, SCG3, SCN10A, SCN5A, SCTR, SCUBE3, SECTM1, SEMA3A, SERINC4, SERPINB10, SERPINB2, SERPINB7, SESN3, SFRP2, SH2D2A, SH2D7, SH3RF2, SH3RF3, SHISA8, SIK1, SIM2, SIX1, SLA2, SLAMF9, SLC12A2, SLC16A9, SLC22A2, SLC22A23, SLC22A3, SLC23A1, SLC25A35, SLC26A1, SLC26A3, SLC26A4, SLC27A3, SLC29A4, SLC2A12, SLC2A3, SLC44A3, SLC4A5, SLC51A, SLC6A12, SLC9A5, SLIT2, SLITRK2, SMOX, SMTNL1, SMYD1, SNAP25, SNCAIP, SNCB, SORBS1, SOX10, SOX11, SOX15, SOX8, SPACA6, SPATA6L, SPRY2, SPTLC3, SRSF5, ST6GAL2, ST6GALNAC2, STAB2, STAT4, STC1, STK32A, STOM, SULT4A1, SUSD4, SVIL, SVOPL, SYCP3, SYT13, SYT7, TACR2, TAF9B, TAFA4, TAFA5, TAL1, TBX21, TBX3, TCF7, TCIM, TCP11, TDO2, TEDDM1, TFAP2A, TFPI, TFPI2, TGFB1, TIAM1, TIMD4, TIPARP, TLE6, TLR9, TM6SF1, TMED6, TMEM100, TMEM116, TMEM140, TMEM158, TMEM200B, TMEM232, TMEM255A, TMEM74B, TMEM79, TMPRSS9, TNFRSF11B, TNFRSF18, TNFRSF4, TNFSF11, TNNT1, TNS4, TOM1L1, TPBG, TRANK1, TREH, TREM1, TRIM22, TSGA10, TSLP, TSPAN2, TSPAN7, TUBB1, TULP1, UBD, UBE2L6, UBE2QL1, UCHL1, UPK3B, UPP1, VANGL2, VGLL3, VTCN1, VWA5B2, VWCE, WDR38, WNT11, WNT16, WNT2, WNT5A, YPEL4, ZDHHC14, ZDHHC19, ZFPM2, ZMAT3, ZNF232, ZNF469

Column: 11033_2025_11219_MOESM2_ESM.xlsx-Control_VS_PF_IL1B_All_Diff-genes
Genes (1374): A2ML1, AADAT, AARD, ABCA1, ABCA4, ABCC4, ABCC6, ABHD1, ABHD16B, ABHD3, ABI3BP, ABLIM1, ABTB2, ACADL, ACAN, ACAP1, ACHE, ACKR4, ACKR5, ACO1, ACOXL, ACSBG1, ACSM3, ACSS3, ACTL10, ACTL7A, ACYP1, ADA, ADAM8, ADAMTS1, ADAMTS10, ADAMTS19, ADAMTS6, ADAMTSL1, ADAMTSL2, ADGRA2, ADGRB1, ADGRG2, ADGRG6, ADGRL3, ADIRF, ADK, ADM2, ADORA1, ADORA2A, ADORA2B, ADRA1B, ADRA2A, ADSS1, AFAP1L2, AGR2, AHNAK, AHNAK2, AHRR, AIFM2, AIG1, AKAP13, AKNA, ALDH9A1, ALOX15B, ALPK3, ALS2CL, ALX3, ALX4, AMN, ANGPT1, ANGPTL6, ANK3, ANKH, ANKRD2, ANKRD33B, ANKRD34A, ANKRD37, ANKRD53, ANKRD61, ANKRD63, ANO1, ANOS1, ANP32A, ANP32B, ANXA3, APBA1, APCDD1L, APOA5, APOD, APOL5, AQP1, AQP7, ARAP2, ARHGAP20, ARHGAP45, ARHGAP6, ARHGEF33, ARHGEF37, ARHGEF38, ARL10, ARL11, ARRB1, ARVCF, ASAP3, ASNS, ASPN, ASS1, ASTN2, ATP6V0E1, ATP6V1C2, ATP8A1, B3GAT2, B4GALNT3, B4GALNT4, BAALC, BACE2, BACH2, BAIAP2L2, BASP1, BCAM, BCL6B, BDH1, BEND6, BEST4, BEX4, BHLHA15, BLK, BLVRB, BMP6, BOC, BOK, BRSK1, BRSK2, BTK, C1RL, C2CD2L, C5AR2, CA12, CA14, CA3, CA4, CABP7, CACNA1B, CACNA1G, CACNA1H, CACNA1I, CACNA2D3, CADPS, CALCRL, CALHM2, CALHM3, CAMK2D, CAP2, CAPN11, CAPN3, CAPN5, CAPN9, CAPSL, CARMIL1, CARNS1, CASKIN1, CASP14, CASQ1, CASZ1, CATIP, CATSPERD, CATSPERH, CAVIN3, CBFA2T3, CCDC122, CCDC126, CCDC149, CCDC152, CCDC158, CCDC170, CCDC181, CCDC183, CCDC190, CCDC3, CCDC38, CCDC39, CCDC63, CCDC73, CCDC85B, CCDC87, CCDC88A, CCHCR1, CCL2, CCL20, CCN5, CCN6, CCNA1, CCR7, CD247, CD52, CD55, CD68, CD82, CD86, CDC42EP2, CDC42EP3, CDCP1, CDH1, CDH13, CDH17, CDH6, CDKN1A, CDKN2B, CEBPB, CELF4, CELSR2, CEMIP, CEMIP2, CEP128, CERKL, CFAP100, CFAP119, CFAP126, CFAP157, CFAP161, CFAP43, CFAP45, CFAP92, CFI, CGNL1, CGREF1, CHAC1, CHCHD6, CHDH, CHML, CHMP4C, CHRD, CHRDL1, CHRDL2, CHST13, CHST15, CHST2, CHST3, CHST4, CIDEA, CIDEB, CILP2, CIMAP2, CISH, CLCA2, CLDN11, CLDN23, CLGN, CLIC4, CLIC6, CLIP4, CLRN1, CLSTN3, CLVS1, CMTM8, CNGB3, CNKSR3, CNTD1, CNTFR, COL11A1, COL12A1, COL13A1, COL15A1, COL16A1, COL17A1, COL18A1, COL1A1, COL1A2, COL24A1, COL26A1, COL27A1, COL4A1, COL4A2, COL5A1, COL6A2, COL6A3, COL8A1, COLEC12, COLGALT2, COMP, COQ10A, CORIN, COXFA4, CPVL, CPZ, CRABP1, CRB2, CREB3L4, CREB5, CRIPTO, CRLF2, CRMP1, CRNN, CROCC, CROCC2, CRYAB, CRYGN, CSF2, CSF3, CSPG4, CSPG5, CST3, CSTA, CTH, CTSD, CTSL, CTSS, CUX2, CWH43, CXCL1, CXCL2, CXCL6, CXCL8, CXCR4, CXXC5, CYB561, CYP1A1, CYP26B1, CYTH3, CYTIP, DAB2, DAPP1, DBNDD1, DBX2, DCDC2, DCLK1, DCN, DDC, DDX43, DEPDC4, DES, DGKG, DGLUCY, DHTKD1, DIPK1B, DIRAS1, DISP3, DIXDC1, DLC1, DLL1, DMD, DNAH11, DNAH3, DNAJC5B, DNASE1, DND1, DNM1, DOC2A, DOCK3, DPAGT1, DPP6, DPYSL2, DRP2, DSC2, DSE, DSG2, DSP, DTX2, DUSP10, DUSP22, DYNC1I1, DYNLT2, DYNLT4, DYNLT5, DYRK3, DYSF, DZIP1L, EAF2, EBF1, ECI2, ECM1, EDIL3, EDNRA, EDNRB, EEF2K, EFNA5, EGFL6, EGFL7, EGR2, EHF, EID3, ELAPOR2, ELN, ELOVL6, ELOVL7, EMILIN2, EMILIN3, EML5, ENDOG, ENDOU, ENPP1, ENPP6, ENPP7, ENTPD6, EPB42, EPGN, EPHA6, EPHB2, EPHX1, EPHX2, EPOR, EPPK1, EPS8, EPS8L3, EPX, EREG, ERG, ERRFI1, ESYT3, ETHE1, ETV1, EVX1, EXOC3L4, EYA1, EZR, F2R, F5, FAM124A, FAM151A, FAM167A, FAM169A, FAM184B, FAM186B, FAM20A, FAM78B, FAM81A, FAP, FBLN1, FBLN2, FBLN5, FBP2, FBXL2, FBXO6, FERMT3, FGD5, FGD6, FGF10, FGF13, FGF19, FGF21, FGF5, FGF9, FGFBP3, FILIP1L, FKBP1B, FLACC1, FLRT2, FLRT3, FMN1, FMO2, FMO3, FN1, FNDC1, FOSL1, FOXC1, FOXC2, FOXD2, FOXN1, FOXP1, FRMPD3, FRY, FTL, FUT1, FZD7, GAB2, GADD45B, GADL1, GALNT15, GALNT16, GALNT5, GAS1, GAS2, GAS7, GATA2, GATA6, GCNT7, GDF5, GDPD5, GEM, GFI1B, GFRA1, GGACT, GHR, GHSR, GIMD1, GIPC2, GJA9, GJB3, GJB5, GJB7, GLCCI1, GLDN, GLI1, GLIPR1, GLIS2, GLIS3, GLRX, GLTPD2, GMPR, GNA14, GNAT2, GNG8, GNMT, GPAM, GPC1, GPNMB, GPR119, GPR141, GPR151, GPR153, GPR17, GPR26, GPR39, GPR84, GPRASP1, GPRC5B, GPRC5D, GPSM3, GPT2, GREM1, GRHL3, GRIN3B, GRINA, GRIP1, GRPR, GSAP, GSDMD, GSR, GUCY1A1, GUCY2D, GVQW3, GXYLT2, GYG2, H6PD, HACD4, HAL, HAPLN2, HAPLN3, HCLS1, HDAC9, HEATR4, HECW2, HEY2, HHEX, HHIP, HHIPL2, HHLA2, HIBCH, HIGD1B, HIGD1C, HIP1R, HIPK2, HIRIP3, HIVEP3, HMGN3, HMOX1, HNF1A, HNMT, HOPX, HORMAD2, HPCA, HPCAL4, HPDL, HPSE2, HR, HRH2, HS3ST1, HSBP1L1, HSD11B1, HSPB1, HSPB7, HSPB8, HSPB9, HSPG2, HTR1B, HTR1D, HTR2A, ICAM3, ICOSLG, IER3, IFITM5, IFNGR2, IGDCC4, IGF1, IGSF22, IGSF6, IGSF9B, IKBKE, IL10, IL11, IL12A, IL13RA2, IL17RB, IL17RE, IL18, IL1A, IL1B, IL1R2, IL33, IL36R, IL37, IL4R, IL6, IL7, ILDR2, INHA, INHBE, INKA1, INPP4B, IQGAP2, IRAK2, IRAK3, IRF6, IRGC, IRX3, ISLR2, ISM2, ITGA11, ITGA9, ITGB4, ITGB7, ITGB8, ITGBL1, ITIH5, ITPK1, ITPKA, ITPRIPL2, IZUMO1, JAG1, JAKMIP1, JAKMIP3, JARID2, JCAD, JDP2, KANK1, KAT2B, KCNAB1, KCNJ12, KCNJ14, KCNK5, KCTD16, KCTD19, KIAA1755, KIF1A, KIF21A, KIF26A, KIF26B, KIF6, KISS1R, KLC3, KLF15, KLF2, KLF4, KLHL3, KLHL30, KLHL38, KLHL7, KREMEN1, KRT12, KRT13, KRT14, KRT15, KRT16, KRT19, KRT27, KRT36, KRT40, KRT6B, KRT80, L1CAM, LAMA3, LAMB3, LAMC3, LARP6, LBX2, LCN2, LDHD, LDLR, LGALS12, LGALS3, LGALSL, LGR4, LGR5, LIF, LIM2, LIMD2, LINGO1, LIPG, LITAF, LMAN1L, LMCD1, LMO1, LMO2, LMOD1, LMOD3, LNX1, LOXL2, LOXL4, LPCAT2, LPCAT3, LPO, LRAT, LRFN4, LRG1, LRP1B, LRRC17, LRRC20, LRRC4B, LRRC7, LRRC73, LRRN1, LSP1, LTBP2, LTBP4, LUM, LURAP1L, LUZP4, LXN, LY96, LYL1, LYNX1, LYPD3, LYSET, LZTS1, M1AP, MAB21L1, MACC1, MAD1L1, MAMLD1, MAP1B, MAP3K15, MAP3K20, MAPK11, MATN2, MATN3, MBOAT7, MC1R, MCC, MCMDC2, MCTP2, MED12L, MEF2C, MEFV, MEGF11, MEIOC, MELTF, MFAP4, MFGE8, MFSD12, MFSD2A, MFSD6, MIPOL1, MITF, MKX, MLLT11, MMD, MMP13, MMP17, MMP24, MMP28, MMP8, MMP9, MMRN2, MNS1, MOB3B, MOG, MOGAT2, MOXD1, MPP7, MPPED1, MPRIP, MS4A7, MSMP, MST1R, MSX1, MTHFD2L, MTMR11, MTMR7, MTPN, MTURN, MUC1, MUC5B, MUSTN1, MXD1, MYBL1, MYBPC2, MYBPH, MYBPHL, MYH10, MYLIP, MYLK2, MYO1D, MYO1H, MYO5B, MYO7A, MYOM1, MYOM2, MYOM3, MYOZ3, NAB1, NACAD, NAGS, NALCN, NAMPT, NANOS3, NAP1L2, NAV2, NCAM1, NCF2, NCKAP5, NDRG1, NEBL, NEFH, NEFL, NELL2, NEO1, NES, NET1, NEXN, NFAM1, NFE2, NFKBIA, NFKBIZ, NGEF, NGF, NHERF4, NHSL3, NIBAN1, NID1, NIM1K, NINJ1, NIPAL2, NIPAL4, NLRC4, NOSTRIN, NOTCH4, NOX4, NPFFR2, NPL, NPR3, NPTX1, NPTX2, NPTXR, NPY, NQO1, NR2E3, NR4A1, NRBP2, NRCAM, NREP, NRG1, NRG4, NRIP3, NRXN2, NTN3, NUAK2, NUDT6, NUTM1, NXPH3, NYAP1, OBSCN, ODAD2, OMD, OPN1SW, OPRK1, OSBPL10, OSBPL3, OSCAR, OSGIN1, OSR1, OSR2, OST4, OTOA, OXER1, OXTR, P2RX6, P2RX7, P2RY1, P2RY2, P3H2, PABPC1L, PABPC4L, PAK6, PALM, PALM3, PANX2, PANX3, PARVG, PCBD2, PCBP4, PCDH1, PCK2, PCOLCE, PCOLCE2, PCSK6, PDE1C, PDE3A, PDE4B, PDGFB, PDGFRA, PDK1, PDK4, PDLIM1, PDLIM3, PDZD4, PDZK1, PDZRN3, PEG10, PGGHG, PGM5, PHETA1, PHEX, PHGDH, PHLDB1, PHTF2, PI3, PIK3IP1, PIR, PITPNM2, PITPNM3, PITRM1, PKD1L3, PKD2L1, PKP1, PLA1A, PLA2G2A, PLA2G4A, PLAT, PLCB1, PLCB4, PLCD1, PLCD4, PLCE1, PLD6, PLEC, PLEKHA6, PLEKHA7, PLEKHD1, PLEKHS1, PLET1, PLPP1, PLPP4, PLPPR3, PLTP, PLXNC1, PMAIP1, PMCH, PMP22, PNKD, PODN, PODXL, PODXL2, POU2F2, POU3F1, POU5F1, PP2D1, PPARA, PPBP, PPFIBP2, PPIC, PPIG, PPL, PPM1H, PPP1R13L, PPP1R14A, PPP1R3B, PPP1R9A, PRAG1, PRCD, PRCP, PRDX1, PRDX3, PREX1, PRG4, PRKAB2, PRKAG2, PRKAG3, PROKR2, PROX1, PROX2, PRPH, PRRT3, PRSS12, PRSS35, PRUNE1, PRUNE2, PRX, PSAT1, PSMB2, PTAFR, PTCHD1, PTGDR, PTGDR2, PTGDS, PTGER1, PTGER4, PTGFRN, PTGIS, PTGR3, PTGS2, PTH1R, PTK6, PTN, PTPRE, PTPRF, PVALB, PYCR1, QPCT, QRFP, QRFPR, QSOX1, RAB26, RAB36, RAB39A, RAB3A, RAB5A, RAI14, RAP1GAP2, RARRES2, RASGEF1B, RASIP1, RASL11A, RASL12, RASSF10, RASSF2, RASSF4, RBP1, RCAN3, RDH10, RDH5, RELL2, REM2, REPS2, RESF1, RET, REV3L, RFX3, RGMA, RHBDL1, RHCG, RHOB, RHOBTB3, RHOU, RHPN2, RILPL1, RIMKLA, RNASE10, RNASEK, RND1, RND3, RNF149, RNF150, RNF152, RNF208, RNF212B, RNF39, ROGDI, RPGRIP1L, RPH3AL, RPL23A, RPL38, RRAD, RRBP1, RSAD2, RTN1, RTN4RL2, RTP3, RUBCNL, RUNDC3B, RUNX1T1, RXFP4, S100A1, S100A12, S100A14, S100A3, S100A6, S100A9, S1PR3, SAA1, SALL1, SAMD11, SAMD5, SAMHD1, SAV1, SCARA5, SCD5, SCG5, SCHIP1, SCML1, SCML2, SCN11A, SCRN1, SCTR, SCUBE2, SCX, SDC3, SDCBP2, SDR42E1, SEC16B, SEMA3B, SEMA4F, SEMA5A, SEMA6D, SERINC2, SERINC4, SERPINB7, SERPINF1, SERPINF2, SFRP4, SGCD, SGCG, SGMS2, SGPP2, SH2D2A, SH2D3C, SH2D6, SH2D7, SH3PXD2A, SH3RF2, SHISA8, SHOX2, SHROOM2, SHTN1, SIGLEC1, SIM2, SIPA1L2, SLA2, SLAIN1, SLAMF9, SLC11A1, SLC11A2, SLC16A12, SLC16A2, SLC16A6, SLC16A7, SLC18B1, SLC1A4, SLC1A5, SLC20A2, SLC22A11, SLC23A1, SLC24A4, SLC25A35, SLC29A1, SLC2A12, SLC30A1, SLC35G1, SLC35G6, SLC38A1, SLC43A1, SLC43A3, SLC44A3, SLC4A3, SLC4A5, SLC51A, SLC51B, SLC5A10, SLC68A1, SLC6A12, SLC7A11, SLC7A2, SLC7A3, SLC7A8, SLC9A5, SLC9C2, SLCO2A1, SLCO4A1, SLCO5A1, SLX1A, SMARCA1, SMPDL3A, SMTNL1, SMYD1, SMYD2, SNCAIP, SNED1, SNX31, SOCS2, SOD2, SORBS1, SORBS2, SOX10, SOX5, SOX6, SOX8, SOX9, SP6, SPATA20, SPATA21, SPATA6L, SPATA9, SPEF1, SPEG, SPINT2, SPNS2, SPRY3, SPSB4, SQSTM1, SRGN, SRPX, SSC5D, ST8SIA5, STAB2, STAT4, STC2, STK32A, STK38L, STMN3, STX19, SULT4A1, SUSD5, SV2A, SVEP1, SVOPL, SYBU, SYCP3, SYNE2, SYNM, SYT12, SYTL2, TACR2, TACSTD2, TAF15, TAF9B, TAFA4, TAFA5, TAT, TBC1D1, TBC1D21, TCEA3, TCEAL4, TCF7, TCIM, TCP11L1, TDO2, TEAD4, TECTB, TEDDM1, TFAP2B, TFRC, TGFB1, TGFBI, TGFBR3, THBS1, THBS2, THBS3, THEMIS2, THY1, TIAM2, TICAM1, TIMD4, TIPARP, TIPE2, TIPE3, TJP2, TLCD3B, TLL1, TLN2, TM4SF19, TM4SF5, TM6SF1, TM7SF2, TMED6, TMEM100, TMEM116, TMEM140, TMEM150C, TMEM158, TMEM171, TMEM179, TMEM190, TMEM200B, TMEM233, TMEM236, TMEM238, TMEM37, TMEM45B, TMEM79, TMEM91, TMEM92, TMPRSS9, TMSB10, TMTC4, TNC, TNFAIP3, TNFAIP6, TNFRSF11A, TNFRSF11B, TNFRSF13C, TNFRSF17, TNFSF10, TNFSF14, TNFSF9, TNK1, TNNC1, TOMM7, TP53I11, TP53I3, TRABD2B, TRAF3IP2, TRANK1, TREH, TRIB3, TRIL, TRIM17, TRIM29, TRIM35, TRIM9, TRNP1, TRPA1, TRPM2, TRPM8, TSC22D1, TSHZ1, TSPAN13, TSPAN18, TSPAN2, TSPAN32, TSPAN8, TTC19, TUB, TUBA4A, TUBB1, TUBB3, TULP1, TXNIP, TXNRD1, TYRO3, UACA, UBE2D1, UBE2L6, UBE2S, UBXN11, UCHL1, UCP2, UGCG, UMAD1, UNKL, UPK1B, UPK3B, VAV3, VILL, VLDLR, VNN2, VSTM2B, VSTM2L, VSTM5, VTCN1, VWA1, VWA5B2, WDR38, WDR86, WFDC1, WLS, WNT10B, WNT9A, YBX3, YWHAH, ZBTB16, ZBTB7C, ZC3H12A, ZC3H12D, ZCCHC18, ZDBF2, ZDHHC19, ZEB1, ZFP36L2, ZFPM2, ZIC2, ZNF185, ZNF232, ZNF385B, ZNF385D, ZNF395, ZNF618, ZNF704, ZSWIM6, ZSWIM9

Column: 11033_2025_11219_MOESM2_ESM.xlsx-PF_vs_PF_IL1B_All_Diff-genes
Genes (1406): A2ML1, AADAT, AAMDC, AARD, ABCA1, ABCA3, ABCA4, ABCC4, ABCG1, ABCG4, ABHD3, ABL2, ABLIM1, ABLIM3, ABTB2, ACAN, ACHE, ACKR4, ACO1, ACSL4, ACSM3, ACTA1, ACTA2, ADAM19, ADAM8, ADAMTS6, ADAMTS9, ADAMTSL2, ADCY5, ADD2, ADGRA2, ADGRB1, ADGRB2, ADGRE5, ADGRG6, ADGRL2, ADGRL3, ADIPOQ, ADIRF, ADM2, ADORA1, ADORA2A, ADORA2B, ADRA1B, ADRA2A, ADRB1, ADRB2, AFAP1L2, AGR2, AHNAK, AHNAK2, AIG1, AKNA, ALDH1L2, ALDH3A1, ALDH9A1, ALOXE3, ALPK3, ALPL, ALS2CL, ALX4, AMPH, ANG, ANGPT1, ANGPTL4, ANKH, ANKMY1, ANKRD33B, ANKRD34B, ANKRD55, ANKS1B, ANO1, ANOS1, ANXA3, APC2, APCDD1L, APLP1, APOD, APOL6, APP, ARHGAP26, ARHGAP6, ARHGEF26, ARHGEF3, ARHGEF37, ARL11, ARL4A, ARRB1, ARSI, ARSJ, ARSL, ARVCF, ASAP3, ASCL4, ASIC2, ASNS, ASPN, ASTN2, ATG4A, ATL1, ATOX1, ATP10A, ATP13A4, ATP1B1, ATP2A3, ATP6V1C2, ATP8A1, B2M, B3GALT4, B3GALT6, B3GNT2, B4GALNT4, BAALC, BAIAP2L1, BAIAP2L2, BAMBI, BASP1, BATF2, BCAM, BCAN, BCHE, BCL2L14, BCO2, BDKRB1, BDKRB2, BEAN1, BEND6, BEX4, BHLHA15, BHLHE41, BICC1, BIRC2, BIRC3, BLK, BLVRB, BMF, BMP7, BOC, BRSK1, BST2, BTBD16, BTLA, C1QTNF12, C1QTNF3, C1RL, C2, C2CD2L, C3AR1, C5AR1, CA11, CA12, CA2, CA4, CABLES1, CACNA1C, CACNA1E, CACNA1H, CADPS2, CALCA, CALHM2, CALHM3, CALY, CAMK2D, CAP2, CAPN11, CAPN3, CAPN8, CAPN9, CAPSL, CARMIL1, CARNS1, CARS1, CASP14, CASP7, CASQ1, CASZ1, CAT, CATIP, CATSPERD, CBFA2T3, CBLN3, CCBE1, CCDC158, CCDC167, CCDC170, CCDC172, CCDC190, CCDC3, CCDC80, CCDC85B, CCDC87, CCDC88C, CCDC9B, CCL1, CCL11, CCL2, CCL20, CCL26, CCL5, CCL8, CCN5, CCND1, CCNE1, CCSAP, CD163L1, CD247, CD274, CD34, CD40, CD55, CD68, CD74, CD83, CD86, CDC25B, CDC42BPA, CDC42EP3, CDC42EP5, CDCP1, CDH1, CDH13, CDH17, CDH23, CDH24, CDH6, CDH8, CDK14, CDKL2, CDKN2B, CDO1, CDON, CEBPB, CELF4, CELSR2, CEMIP, CEMIP2, CENPW, CEP128, CERKL, CFAP161, CFAP44, CFD, CFI, CGA, CGN, CGREF1, CHAC1, CHDH, CHML, CHMP4C, CHRD, CHRDL1, CHRM4, CHRNA5, CHRNB2, CHST2, CHST4, CIDEA, CILP2, CKB, CLCF1, CLGN, CLIC2, CLSTN3, CLTRN, CLXN, CMKLR1, CMKLR2, CMTM8, CNKSR3, CNOT8, CNTN1, COL11A1, COL12A1, COL18A1, COL1A1, COL1A2, COL5A1, COL8A1, COLEC12, COMP, CORO1A, CP, CPA6, CPM, CPNE9, CPQ, CPVL, CPZ, CRABP1, CREB3L1, CREB3L4, CREB5, CREG2, CRIP1, CRISPLD1, CRLF2, CRYAB, CRYGN, CRYGS, CSF2, CSF3, CSGALNACT1, CSPG4, CSPG5, CST6, CSTA, CTNNA2, CTNNAL1, CTSC, CTSD, CTSL, CWH43, CXCL1, CXCL10, CXCL11, CXCL12, CXCL14, CXCL2, CXCL6, CXCL8, CXCL9, CXXC5, CYB561, CYB5R4, CYBB, CYP1A1, CYP26A1, CYS1, CYSLTR2, CYTH3, CYTIP, CYYR1, DAPP1, DCBLD1, DCLK1, DCLK3, DDAH1, DDC, DDR1, DDX60, DENND2C, DEPDC7, DES, DGKG, DGLUCY, DHH, DHX58, DIO2, DIRAS1, DIXDC1, DLC1, DLL1, DLX1, DLX2, DLX5, DMD, DMPK, DNAH3, DNAJC5B, DNM1, DNM3, DOCK3, DPYSL3, DRAM1, DRAXIN, DSG2, DSP, DTNB, DUSP16, DUSP2, DUSP22, DUSP9, DYSF, DZIP1L, EAF2, ECE1, ECM1, ECM2, EDIL3, EDNRA, EDNRB, EEF2K, EGFL6, EGFL7, EGLN3, EHD3, EIF4EBP1, ELAPOR2, ELL2, ELMOD1, ELN, EMID1, EMILIN2, ENDOU, ENPEP, ENPP1, ENPP2, ENPP5, ENPP7, EPAS1, EPGN, EPHA6, EPHB2, EPHB3, EPHB6, EPHX1, EPOR, EPPK1, EPS8L1, EREG, ERG, ESYT3, ETV1, ETV4, ETV7, EXOC6, EYA1, F12, F2R, F5, FABP3, FADS1, FADS2, FAM167A, FAM171B, FAM184B, FAM20A, FAM216B, FAM217A, FAM220A, FAM234B, FAM81A, FANK1, FAP, FAXDC2, FBLN1, FBLN5, FBLN7, FBP2, FBXL16, FBXL2, FBXO2, FBXO32, FEZ1, FGD4, FGD6, FGF10, FGF12, FGF19, FGF21, FGF5, FGF9, FGFR2, FHAD1, FHIP1A, FHL1, FHL5, FIGNL2, FILIP1L, FKBP1B, FMNL2, FMO3, FN1, FNDC1, FOLR2, FOLR3, FOSB, FOSL1, FOXC1, FOXF1, FOXP1, FOXS1, FRAT1, FRMPD3, FRY, FSD1L, FTL, FUT1, FXYD1, GABRE, GADD45A, GADL1, GALNT10, GALNT15, GALNT5, GAREM1, GARIN5B, GAS1, GAS2, GAS6, GAS7, GATA2, GATA6, GBP5, GCH1, GCNT4, GDF6, GDPD5, GEM, GFI1B, GFRA1, GGACT, GHR, GIPC2, GJB3, GK, GLB1, GLCCI1, GLI2, GLI3, GLIPR1, GLRX, GLUL, GMFG, GNB5, GOLGA7B, GPAM, GPC3, GPD2, GPNMB, GPR153, GPR18, GPR183, GPR37, GPR4, GPR63, GPR84, GPRASP1, GPRC5A, GPRC5B, GPRC5D, GPSM3, GPT2, GPX3, GRAMD1B, GREM1, GREM2, GRHL2, GRIA1, GRIN3B, GRIP1, GSAP, GSN, GSR, GUCY1A1, GUCY2D, GVQW3, GXYLT2, HAPLN2, HAPLN3, HAS2, HAS3, HCAR2, HECW2, HEY2, HGF, HHEX, HHIP, HHIPL2, HIF3A, HIP1R, HIPK2, HMGA1, HMGA2, HMGN3, HNMT, HOPX, HORMAD2, HR, HS3ST1, HS3ST3B1, HSD11B1, HSPA6, HSPB2, HSPB7, HSPB8, HSPG2, HTR1B, HTR1D, HTR4, HTR6, HTR7, HUNK, IARS1, ICAM1, ID3, IER3, IFI35, IFI44, IFIT3, IFITM5, IGF2BP2, IGFBP2, IGFBP3, IGFBP5, IGSF11, IGSF9B, IKBKE, IL11, IL12A, IL13RA2, IL15, IL15RA, IL17RE, IL18, IL1A, IL1B, IL1R2, IL21R, IL32, IL33, IL37, IL4R, IL6, IL7, IMPA2, INHBE, INKA1, INPP4B, IRAK2, IRAK3, IRF1, IRF6, IRF7, IRF8, IRX3, ISCA2, ISG15, ISLR2, ISM2, ITGA1, ITGA11, ITGA4, ITGA7, ITGA9, ITGB4, ITGB6, ITGB8, ITGBL1, ITPK1, ITPKB, ITPR1, IZUMO1, IZUMO4, JAG1, JAG2, JAKMIP3, JCAD, JDP2, JPH2, KANK1, KAT2B, KBTBD8, KCNA2, KCNA7, KCND2, KCNK2, KCNK5, KCNMB1, KCNV1, KCTD16, KIAA1217, KIAA1755, KIF1A, KIF26B, KITLG, KLC3, KLF1, KLF11, KLF15, KLF4, KLHL38, KLHL7, KLK10, KREMEN1, KRT13, KRT15, KRT19, KRT36, KRT80, L1CAM, LAMA3, LAMA5, LAMC1, LAPTM5, LARP6, LCN2, LDHD, LDLR, LDLRAD4, LGALS12, LGALS3, LGALS3BP, LGALSL, LGR6, LHFPL6, LHX6, LIF, LIM2, LIMA1, LIMD2, LIMS2, LINGO1, LIPG, LITAF, LMCD1, LMO2, LMO7, LMOD1, LONRF3, LOX, LOXL2, LOXL4, LPAR6, LPCAT2, LPO, LRATD2, LRFN4, LRG1, LRP4, LRRC1, LRRC10B, LRRC15, LRRC17, LRRTM1, LTBP2, LTBP4, LURAP1L, LYN, LYNX1, LYPD6B, MAGEF1, MAMLD1, MAP3K20, MARCKSL1, MARVELD2, MATCAP2, MATN2, MBOAT2, MBOAT7, MCF2L, MCHR1, MCTP1, MDH2, MED12L, MEF2C, MELTF, MFAP4, MFGE8, MFHAS1, MFSD2A, MFSD6, MIPOL1, MITF, MKNK2, MKX, MLLT11, MMD, MMP1, MMP12, MMP13, MMP23B, MMP28, MMP3, MMP8, MMP9, MN1, MOGAT2, MOV10, MPP7, MPPED1, MS4A7, MSC, MSMP, MSR1, MST1R, MTARC2, MTHFD1L, MTHFD2, MTMR7, MTSS2, MTURN, MUC1, MUC16, MUC19, MXD1, MXRA7, MYBL1, MYBPC2, MYBPH, MYCN, MYH3, MYL11, MYL9, MYO1D, MYO7A, MYOM1, MYOM2, MYRIP, NAAA, NAB1, NABP1, NALCN, NALF1, NAMPT, NANOS3, NAV2, NCAM1, NEBL, NELL2, NEO1, NETO1, NEURL3, NEXN, NFAM1, NFE2, NFKB1, NFKB2, NFKBIA, NFKBIZ, NGEF, NGF, NHSL1, NIBAN1, NID1, NIM1K, NIPAL2, NIPAL4, NKD1, NKX3-1, NLGN4X, NLRC5, NLRP2, NLRP3, NOS2, NOSTRIN, NOTCH4, NOTUM, NOVA1, NOX4, NPL, NPTX1, NPW, NPY, NQO1, NR2F1, NR4A2, NR4A3, NRBP2, NRCAM, NREP, NRG1, NRXN2, NT5C2, NTN3, NTN4, NTRK1, NXPH3, NYAP1, NYNRIN, OCA2, OCIAD2, ODAD2, OGN, OLFML2A, OMD, ORAI1, OSBPL10, OSBPL3, OXER1, OXGR1, OXTR, P2RX7, P4HTM, PADI1, PADI2, PALM, PALM3, PANK1, PANX2, PAQR6, PAQR8, PARP15, PAWR, PCDH7, PCGF5, PCK2, PCOLCE, PCOLCE2, PCSK1, PCSK5, PCSK6, PDE10A, PDE4B, PDE4D, PDE5A, PDE7B, PDK4, PDLIM1, PDLIM2, PDLIM3, PDZD2, PECAM1, PEG10, PELI2, PFKFB3, PGBD1, PGGHG, PGLYRP2, PGM1, PHACTR2, PHEX, PHGDH, PHLDA2, PI3, PIK3IP1, PIP4P2, PIR, PIRT, PITRM1, PIWIL4, PKIG, PKNOX2, PKP1, PKP2, PLA2G2A, PLA2G3, PLA2G4A, PLA2G7, PLAUR, PLCB1, PLCD4, PLCE1, PLCL1, PLEKHA6, PLEKHS1, PLET1, PLPP1, PLPP4, PLS3, PLTP, PLXDC2, PLXNA2, PLXNC1, PMP22, PNKD, PODN, POU2F2, PP2D1, PPFIBP2, PPIC, PPP1R13L, PPP1R14A, PPP1R9A, PPP2R3A, PRAG1, PRCP, PRDM16, PRDM6, PRELID2, PRELP, PREX1, PRG4, PRKAA2, PRKAB2, PRKAG3, PRKAR2B, PRNP, PRPH, PRR16, PRRG2, PRRG4, PRSS35, PRUNE2, PRX, PSAT1, PSD, PSMB10, PSMB9, PTAFR, PTCHD1, PTGDR, PTGDS, PTGER4, PTGES, PTGFRN, PTGIS, PTGR1, PTGR3, PTGS2, PTH1R, PTN, PTPN6, PTPRE, PTPRF, PTPRN, PTPRO, PUDP, PVALB, PYCR1, RAB13, RAB26, RAB27B, RAB39A, RAB39B, RAB3A, RAB4A, RAB5A, RAI14, RANBP3L, RAP1GAP, RAP2A, RAPGEF5, RASD1, RASGEF1B, RASGRF2, RASIP1, RASL11A, RASL12, RASSF10, RASSF4, RASSF8, RBP1, RCAN2, RDH13, REL, RELL1, REM2, RERG, RESF1, RET, RFLNB, RFX2, RGCC, RGMA, RGS17, RGS2, RGS4, RGS5, RGS9BP, RHBDD2, RHBDL3, RHCG, RHNO1, RHOB, RHOBTB3, RIGI, RIMKLA, RNASE10, RNASEH2B, RNASEK, RND3, RNF149, RNFT2, RORB, RPA3, RPH3AL, RSAD2, RSPO1, RTN1, RTN4RL2, RTP3, RUNX1T1, RXFP3, S100A12, S100A3, S100A9, S1PR1, S1PR3, SAA1, SALL4, SAMD9L, SARDH, SAT1, SBSPON, SCARA5, SCARF1, SCD, SCG3, SCG5, SCHIP1, SCIN, SCML2, SCN10A, SCN11A, SCN5A, SCNN1D, SCRG1, SCRN1, SCUBE3, SCX, SDC2, SDC3, SDCBP2, SDR42E1, SEC16B, SECTM1, SELENOP, SEMA3A, SEMA3B, SEMA3F, SEMA4F, SEMA5A, SEMA6D, SEPTIN10, SERINC2, SERPINB10, SERPINB2, SERPINB5, SERPINF1, SFRP2, SFRP4, SFXN1, SFXN3, SGCD, SGMS2, SH3RF2, SH3TC2, SHC4, SHF, SHROOM3, SHTN1, SIK1, SIX1, SIX4, SLC10A4, SLC11A1, SLC11A2, SLC15A3, SLC16A2, SLC16A6, SLC16A7, SLC16A9, SLC18B1, SLC1A4, SLC1A5, SLC20A1, SLC20A2, SLC22A15, SLC22A3, SLC24A4, SLC25A4, SLC25A53, SLC26A3, SLC26A4, SLC29A1, SLC29A4, SLC2A4RG, SLC35G1, SLC35G2, SLC38A1, SLC38A5, SLC39A4, SLC40A1, SLC43A1, SLC43A2, SLC43A3, SLC51B, SLC68A1, SLC6A12, SLC6A2, SLC6A9, SLC7A1, SLC7A11, SLC7A2, SLC7A3, SLCO4A1, SLCO5A1, SMAGP, SMARCA1, SMOC1, SMOX, SMTN, SMTNL1, SMTNL2, SNAI1, SNAI2, SNAP25, SNCA, SNED1, SNTA1, SNX24, SNX31, SNX9, SOCS2, SOD2, SORBS1, SORBS2, SORT1, SOX11, SOX15, SOX5, SOX6, SOX9, SP6, SPATA20, SPATS2L, SPINT2, SPRY3, SPTBN2, SQSTM1, SRD5A1, SRGN, SRPX, SRXN1, SSC5D, SSX2IP, ST6GALNAC2, ST8SIA4, ST8SIA5, STAP2, STARD10, STAT1, STAT4, STC1, STC2, STEAP1, STEAP2, STK38L, STKLD1, STOM, STS, STUM, STXBP6, SUSD5, SVEP1, SYBU, SYNGR3, SYNM, SYNPO2, SYT13, SYT7, SYTL2, TAF5L, TAFA5, TAP1, TAPBPL, TAT, TBC1D1, TBC1D21, TBC1D31, TBX2, TBX21, TBX3, TCEA3, TCF7, TCF7L1, TCIM, TCP11L1, TECTB, TENM4, TEX11, TFAP2A, TFEB, TFPI, TFRC, TGM1, THAP10, THBS1, THBS2, THBS3, THSD1, THSD4, THUMPD2, THY1, TIAM2, TICAM1, TIGIT, TIMP1, TIPE3, TJP2, TLE6, TLL1, TLN2, TLNRD1, TLR9, TM4SF1, TM6SF2, TMBIM1, TMED5, TMEM119, TMEM150C, TMEM178B, TMEM179, TMEM190, TMEM238, TMEM255A, TMEM35A, TMEM37, TMEM38B, TMEM51, TMEM63C, TMEM74B, TMEM86A, TMSB10, TMTC4, TNC, TNFAIP2, TNFAIP3, TNFRSF13C, TNFRSF18, TNFRSF4, TNFRSF8, TNFSF11, TNFSF14, TNFSF4, TNIK, TNIP1, TNNC1, TNS4, TOM1L1, TOMM7, TOX, TP53I11, TP53I3, TPD52L1, TRABD2A, TRABD2B, TRAF3IP2, TRIB3, TRIL, TRIM16, TRIM22, TRIM35, TRIM9, TRPA1, TRPM2, TRPM8, TSC22D1, TSC22D3, TSGA10, TSHZ1, TSLP, TSPAN12, TSPAN13, TSPAN15, TSPAN18, TSPAN32, TSPAN33, TSPAN7, TSPAN8, TTC3, TTPA, TUBB2A, TXN, TXNIP, TXNRD1, UACA, UBD, UBE2L6, UBE2QL1, UBE2S, UBXN11, UCP2, UGCG, UMAD1, UMODL1, UPB1, UPK1B, VAV3, VEGFA, VEGFC, VGF, VGLL3, VILL, VLDLR, VNN2, VOPP1, VWA1, VWCE, WDR17, WDR86, WDSUB1, WFDC1, WFDC2, WIPI1, WLS, WNT11, WNT2, WNT9A, XAF1, YBX3, YPEL4, YWHAH, ZBTB16, ZC3H12A, ZCCHC18, ZDHHC1, ZEB1, ZFP36L2, ZGLP1, ZIC2, ZNF185, ZNF215, ZNF311, ZNF365, ZNF385B, ZNF385D, ZNF467, ZNF521, ZNF554, ZNF618, ZNF704, ZNF774, ZSWIM6
